Paper: PMC12363384 (part 9 of 22)
Gene lists read by software from the paper's tables and supplementary files (Rummagene). Names were converted to human gene symbols, whatever the organism studied; row order is not kept.

Column: FSB2-39-e70951-s005.xlsx-DS4_14-Unnamed_1
Genes (2399): A1BG, A2M, AAK1, AAMDC, AAMP, AARS1, AARSD1, ABAT, ABCE1, ABHD11, ABHD14B, ABI1, ABI3BP, ABRACL, ABRAXAS2, ACAA2, ACAD11, ACADVL, ACAN, ACAT1, ACAT2, ACBD3, ACE, ACE2, ACHE, ACLY, ACO1, ACO2, ACOX1, ACP1, ACSL6, ACSS2, ACSS3, ACTA2, ACTG1, ACTN1, ACTN4, ACTR10, ACTR1A, ACTR1B, ACTR2, ACTR3, ACY1, ADAM10, ADAM12, ADAMDEC1, ADAMTS1, ADAMTS13, ADAMTS4, ADAMTSL4, ADAR, ADD1, ADD2, ADGRE5, ADGRF5, ADGRL4, ADH5, ADK, ADPRH, ADPRS, ADRM1, ADSL, ADSS2, AEBP1, AFDN, AFG3L2, AFM, AFP, AGAP1, AGO1, AGRN, AGT, AHCY, AHCYL2, AHI1, AHNAK, AHSA1, AHSG, AHSP, AIDA, AIF1, AIFM1, AIMP1, AIP, AK3, AKAP1, AKAP12, AKAP13, AKR1A1, AKR1B1, AKR1B10, AKR7A2, AKT1, ALAD, ALB, ALDH16A1, ALDH18A1, ALDH1A1, ALDH1L1, ALDH2, ALDH3A2, ALDH5A1, ALDH6A1, ALDH7A1, ALDH9A1, ALDOA, ALDOB, ALDOC, ALPL, ALYREF, AMACR, AMBP, AMH, AMPH, AMY2A, ANGPTL3, ANGPTL6, ANK2, ANK3, ANKFY1, ANKRD13A, ANKRD17, ANP32A, ANP32B, ANXA1, ANXA10, ANXA11, ANXA2, ANXA3, ANXA4, ANXA5, ANXA6, ANXA8, AOC3, AP1B1, AP1G1, AP1M2, AP1S1, AP2A2, AP2B1, AP3B1, AP3D1, APCS, APEH, APEX1, API5, APIP, APMAP, APOA1, APOA2, APOA4, APOB, APOC3, APOD, APOE, APOH, APOM, APOO, APP, APPL1, APPL2, APRT, ARCN1, ARF3, ARF4, ARFGAP3, ARG1, ARGLU1, ARHGAP17, ARHGAP45, ARHGDIA, ARHGEF1, ARHGEF12, ARHGEF19, ARHGEF37, ARHGEF7, ARHGEF9, ARIH1, ARL1, ARL2, ARL2BP, ARL3, ARL8A, ARMC1, ARMCX3, ARPC1B, ARPC2, ARPC3, ARPC4, ARPC5, ARPC5L, ARPP19, ARRB1, ARSA, ARSB, ASAH1, ASF1A, ASL, ASPH, ASPM, ASPN, ASPSCR1, ASRGL1, ASS1, ATF7IP2, ATG16L1, ATG3, ATG5, ATIC, ATL3, ATOX1, ATP1A1, ATP2A2, ATP2B4, ATP5F1A, ATP5F1B, ATP5F1C, ATP5F1D, ATP5IF1, ATP5PB, ATP5PF, ATP5PO, ATP6AP1, ATP6V1A, ATP6V1C1, ATP6V1D, ATP6V1F, ATP6V1G1, ATXN10, ATXN2L, AXL, AZGP1, B4GALT1, B4GAT1, BABAM1, BAG3, BAG5, BAK1, BANF1, BASP1, BAX, BBS9, BCAM, BCAP29, BCAP31, BCAT1, BCL2L13, BCL7C, BCLAF1, BDH1, BDH2, BGN, BHMT, BLMH, BLVRA, BLVRB, BMP1, BOLA2B, BORCS5, BORCS6, BPHL, BRD4, BRI3BP, BROX, BTD, BTF3, BTF3L4, BUB3, BUD31, BZW1, C1QA, C1QB, C1QBP, C1QC, C1QTNF3, C1R, C2, C3, C4A, C4BPA, C5, C6, C7, C8A, C8B, C9, CA1, CA2, CA8, CAB39L, CACNA2D1, CACYBP, CAD, CADM1, CALD1, CALR, CAMK2B, CAND1, CANX, CAP1, CAP2, CAPG, CAPN1, CAPN2, CAPN5, CAPNS1, CAPZA1, CAPZA2, CARHSP1, CARS1, CASC3, CASK, CASP3, CASP6, CASP7, CASTOR1, CAT, CAV1, CAVIN1, CAVIN2, CAVIN3, CBFB, CBLN4, CBS, CBX3, CCAR1, CCAR2, CCDC110, CCDC124, CCDC171, CCDC22, CCDC25, CCDC43, CCDC6, CCDC93, CCL14, CCL2, CCS, CCT2, CCT3, CCT4, CCT5, CCT7, CCT8, CD14, CD163, CD276, CD2AP, CD300LG, CD34, CD44, CD47, CD55, CD58, CD59, CD5L, CD9, CD93, CD99, CDC37, CDC42, CDC42BPB, CDH1, CDH11, CDH13, CDH17, CDH19, CDH2, CDH5, CDH6, CDKN2AIP, CDSN, CEACAM1, CELF2, CENPF, CENPV, CERT1, CFAP20, CFAP43, CFB, CFD, CFH, CFI, CFL1, CFL2, CFP, CGREF1, CHD4, CHERP, CHIA, CHID1, CHKB, CHL1, CHMP2A, CHMP4A, CHMP4B, CHST3, CIAPIN1, CILP2, CIRBP, CKAP4, CKB, CLASP1, CLCC1, CLEC11A, CLEC3B, CLIC1, CLIC4, CLIP2, CLMN, CLN5, CLTB, CLTC, CLU, CMAS, CMBL, CMPK1, CMTM6, CNBP, CNDP2, CNN1, CNN2, CNN3, CNOT1, CNOT12, CNOT3, CNOT7, CNP, CNPY2, CNPY4, CNRIP1, CNST, CNTF, CNTN1, COA3, COA6, COL11A1, COL11A2, COL12A1, COL18A1, COL1A1, COL1A2, COL21A1, COL2A1, COL3A1, COL5A1, COL6A1, COL6A2, COL6A3, COLEC10, COLEC11, COLEC12, COMMD3, COMMD4, COMMD5, COMP, COMT, COPA, COPE, COPG1, COPS2, COPS3, COPS5, COPS6, COPS7A, COPS7B, COPS8, COPZ1, COPZ2, CORO1A, CORO1B, CORO1C, COTL1, COX15, COX6B1, COX7A2L, COXFA4, CP, CPB2, CPN1, CPN2, CPNE1, CPPED1, CPQ, CPSF2, CPSF6, CPSF7, CPT1A, CPXM1, CRABP1, CRBN, CREBBP, CREG1, CREM, CRIPT, CRISP3, CRK, CRNKL1, CROT, CRPPA, CRTC1, CRYAB, CRYBG1, CRYM, CS, CSAD, CSE1L, CSF1R, CSK, CSN1S1, CSN2, CSNK2B, CSPG4, CSRP1, CSRP2, CST3, CST6, CSTB, CSTF1, CSTF2, CSTF3, CTBP1, CTDSP1, CTNNA1, CTNNB1, CTNNBL1, CTNND1, CTPS2, CTR9, CTRB1, CTSB, CTSC, CTSD, CTSL, CTSS, CTSZ, CUL2, CUL3, CUL4B, CUTC, CWC15, CXADR, CXCL2, CYB5A, CYB5R3, CYBB, CYBRD1, CYCS, CYGB, CYP20A1, CYP27A1, CYRIB, CYTL1, CZIB, DAG1, DAP, DARS1, DAZAP1, DBI, DBN1, DBNL, DCAF7, DCAF8, DCLK1, DCPH1, DCTN1, DCTN2, DCTN3, DCTN4, DCTN5, DCTN6, DCXR, DDAH1, DDAH2, DDB1, DDHD2, DDI2, DDX1, DDX17, DDX21, DDX28, DDX31, DDX39A, DDX39B, DDX3X, DDX41, DDX46, DECR1, DEK, DENND4C, DENR, DES, DFFA, DHRS11, DHRS4, DHRS7, DHX15, DHX36, DHX9, DIAPH1, DKC1, DKK3, DLD, DLG1, DLGAP4, DMD, DNAH8, DNAJA2, DNAJB4, DNAJB6, DNAJC11, DNAJC3, DNAJC7, DNAJC9, DNAL1, DNASE2, DNM1L, DNMT3A, DNPEP, DNPH1, DPCD, DPP3, DPP7, DPP9, DPY30, DPYD, DPYS, DPYSL3, DR1, DRG1, DRG2, DSC2, DSG1, DSG2, DSP, DSTN, DTD1, DUSP3, DYM, DYNC1H1, DYNC1LI1, DYNC1LI2, DYNLL1, DYNLL2, DYNLRB1, DYNLT3, ECH1, ECI2, EDF1, EEF1A1, EEF1B2, EEF1D, EEF1E1, EEF1G, EEF2, EFEMP1, EFEMP2, EFHD2, EFNB2, EGFLAM, EGFR, EGLN1, EHD2, EIF2A, EIF2AK2, EIF2B1, EIF2S1, EIF2S2, EIF3A, EIF3C, EIF3D, EIF3E, EIF3G, EIF3H, EIF3I, EIF3J, EIF3L, EIF4A1, EIF4A2, EIF4A3, EIF4E, EIF4E2, EIF4H, EIF5, EIF5A, EIF5B, EIF6, ELOB, ELP1, ELP3, EMC8, EMILIN1, EMILIN3, EML1, EML2, EML3, ENAH, ENDOG, ENO1, ENO2, ENOPH1, ENOSF1, ENPP1, ENPP2, ENPP4, ENPP5, ENPP6, ENSA, EPB41L2, EPB41L3, EPCAM, EPHB3, EPHX2, EPPK1, EPRS1, EPS15, EPS15L1, ERAP1, ERC1, ERGIC1, ERI3, ERLIN2, ERP27, ERP29, ERP44, ESD, ESYT2, ETF1, ETFA, EVL, EWSR1, EXOC7, EXOG, EXOSC6, EXOSC7, EXOSC9, EZR, F11, F11R, F12, F13A1, F13B, F2, F5, F7, F9, FABP1, FABP3, FABP5, FABP7, FAF2, FAHD2B, FAM107B, FAM114A1, FAM162A, FAM169A, FAM174A, FAM184B, FAM20C, FAM3C, FAM50A, FAP, FARP1, FARSA, FARSB, FASN, FBLN1, FBLN2, FBLN5, FBN1, FBP1, FBXO22, FCGBP, FDFT1, FDPS, FERMT2, FERMT3, FETUB, FGA, FGB, FGD1, FGD5, FGFR1, FGG, FGL2, FH, FHL1, FHL2, FHL3, FKBP1A, FKBP1B, FKBP3, FKBP4, FKBP5, FKBP9, FLNA, FLNB, FLNC, FLRT2, FLT4, FMOD, FMR1, FN1, FNBP1, FNTA, FRG1, FRY, FSCN1, FST, FSTL1, FTH1, FTL, FUBP1, FUBP3, FUCA1, FXR1, FYCO1, G3BP1, G3BP2, G6PD, GAA, GABARAPL2, GABPB1, GALK1, GALK2, GALM, GAMT, GANAB, GAPDH, GAPDHS, GARIN1B, GARS1, GART, GATAD2A, GATD1, GBP1, GC, GCLC, GDI1, GDI2, GEN1, GET3, GFER, GFPT1, GFRA2, GFUS, GGA1, GGA2, GGCT, GGH, GGPS1, GIPC1, GIPC2, GIT1, GLA, GLB1, GLG1, GLIPR2, GLO1, GLOD4, GLRX, GLUD1, GLUL, GLYR1, GM2A, GMFB, GMPPA, GMPR2, GMPS, GNA11, GNAI1, GNAI2, GNAI3, GNAO1, GNAS, GNB2, GNB4, GNG10, GNG12, GNG2, GNG5, GNL1, GNMT, GNPDA1, GNPDA2, GNPNAT1, GNPTG, GNS, GOLGA4, GOLGA5, GOLGB1, GOLM1, GOLM2, GON7, GOSR1, GOSR2, GOT1, GP1BA, GP2, GPC1, GPD1L, GPI, GPLD1, GPS1, GPX3, GPX7, GRHPR, GRN, GRPEL1, GSDME, GSKIP, GSN, GSPT1, GSR, GSS, GSTA1, GSTA2, GSTA4, GSTM1, GSTM3, GTF2A2, GTF2F2, GTPBP4, GUK1, GYG1, H1-1, H1-10, H1-3, H1-4, H2AZ2, H2BC21, HAAO, HABP2, HACD2, HAGH, HARS1, HBB, HCFC1, HCLS1, HDAC2, HDAC7, HDDC2, HDGF, HDGFL2, HDGFL3, HDHD2, HDHD3, HEBP2, HERC4, HEXA, HEXIM1, HGD, HGFAC, HGS, HIBADH, HIBCH, HIF1AN, HIKESHI, HINT1, HINT2, HK1, HMBS, HMCN1, HMGB1, HMGB2, HMGCS1, HMGN1, HMGN2, HMGN5, HMOX1, HMOX2, HNMT, HNRNPA1, HNRNPA2B1, HNRNPA3, HNRNPAB, HNRNPC, HNRNPD, HNRNPDL, HNRNPF, HNRNPH1, HNRNPH3, HNRNPK, HNRNPL, HNRNPLL, HNRNPM, HNRNPR, HNRNPU, HNRNPUL1, HNRNPUL2, HP, HP1BP3, HPD, HPGD, HPX, HRG, HS1BP3, HSBP1, HSD17B1, HSD17B10, HSD17B4, HSDL2, HSP90AA1, HSP90AB1, HSP90B1, HSPA13, HSPA1B, HSPA2, HSPA4, HSPA5, HSPA6, HSPA8, HSPA9, HSPB1, HSPB6, HSPB7, HSPD1, HSPE1, HSPG2, HSPH1, HTATSF1, HYI, HYOU1, IAH1, IARS2, ICAM1, ICOSLG, IDH1, IDH2, IDI1, IFIT3, IFIT5, IGBP1, IGDCC4, IGF2R, IGFBP1, IGFBP2, IGFBP3, IGFBP4, IGFBP5, IGFBP6, IGFBP7, IGL, IK, IL18, IL6ST, ILK, ILKAP, IMMT, IMPDH2, IMPG2, INIP, INO80D, INPP1, IPO4, IPO5, IPO7, IPO8, IPO9, IQGAP1, IRAG1, IRF2BP2, IRF2BPL, IRF3, ISCU, ISOC1, IST1, ITGA2, ITGB1, ITGB4, ITIH1, ITIH2, ITIH3, ITIH4, ITPA, ITPKA, ITPKB, IWS1, JCHAIN, JPT2, JUP, KARS1, KCTD12, KDM1A, KGD4, KHDRBS1, KHK, KIAA1217, KIAA1958, KIF13B, KIF2A, KIF5B, KIT, KLC1, KLK1, KLKB1, KNG1, KPNA3, KPNA4, KPNA6, KPNB1, KRT1, KRT10, KRT14, KRT17, KRT18, KRT19, KRT2, KRT3, KRT36, KRT5, KRT6A, KRT7, KRT73, KRT74, KRT75, KRT83, KTN1, KYAT1, L3HYPDH, LAMA2, LAMA4, LAMA5, LAMB1, LAMB2, LAMC1, LAMP1, LAMP2, LAMTOR1, LAMTOR3, LAMTOR4, LAMTOR5, LANCL2, LAP3, LARP7, LARS1, LASP1, LBP, LBR, LCAT, LCMT1, LCP1, LDHA, LDHB, LEMD2, LETM1, LGALS1, LGALS3, LGALS3BP, LGALSL, LGMN, LIMA1, LIMS1, LIMS2, LIN7C, LLGL1, LMAN1, LMAN2, LMCD1, LMNA, LMNB1, LMNB2, LONP1, LOX, LPP, LRBA, LRG1, LRIG3, LRP1, LRP2, LRPAP1, LRPPRC, LRRC47, LRRC57, LRRC59, LRRFIP1, LRRFIP2, LSAMP, LSM14A, LSM3, LSM7, LSM8, LSP1, LTA4H, LTBP1, LTBP4, LUC7L, LUC7L2, LUC7L3, LUM, LXN, LY6G6C, LYAR, LYZ, MACF1, MACROH2A1, MACROH2A2, MAD1L1, MAGED2, MAGOHB, MAN1A1, MAN2B1, MAN2C1, MAP1A, MAP1B, MAP1LC3B, MAP1S, MAP2, MAP2K1, MAP2K2, MAP3K20, MAP4, MAP7, MAPDA, MAPK1, MAPK3, MAPK9, MAPRE1, MARCKS, MARCKSL1, MASP1, MASP2, MAT2A, MAT2B, MATR3, MB, MBL2, MBLAC1, MBNL1, MCM2, MCU, MDH1, MDH2, MDK, ME1, MECP2, MECR, MED26, MEF2D, MEGF10, MELTF, MEMO1, MEPCE, METAP1, METAP2, MFAP1, MFAP5, MFF, MGAM2, MGAT1, MGAT2, MGST3, MIA2, MIA3, MID1, MIEN1, MINDY1, MIX23, MME, MMP2, MMRN2, MMS19, MOB1A, MOB4, MOGS, MPI, MPO, MPP1, MPPED2, MPRIP, MRC2, MRI1, MRPL12, MRPS18A, MSH2, MSH6, MSI2, MSN, MSRA, MSRB1, MSRB3, MST1, MT-CO2, MT1A, MT1E, MT2A, MTA2, MTAP, MTARC2, MTDH, MTHFD1, MTHFS, MTPN, MUSTN1, MVD, MVP, MXRA7, MXRA8, MYBBP1A, MYCBP, MYDGF, MYH10, MYH11, MYH14, MYH9, MYL6, MYL9, MYLK, MYO18B, MYO1B, MYO1C, MYO6, MYOC, MYOF, MYT1L, NAA10, NAA15, NACA, NAE1, NAGA, NAGLU, NAP1L4, NAPA, NARS1, NASP, NAXD, NAXE, NBEA, NCAM1, NCBP1, NCOA7, NDRG1, NDRG2, NDRG4, NDUFA10, NDUFA2, NDUFA6, NDUFA8, NDUFS1, NDUFS2, NDUFS5, NECAP1, NECTIN1, NECTIN2, NEDD8, NEK9, NELFB, NELL2, NEO1, NES, NEXN, NFIC, NFKB1, NHERF1, NHERF2, NHP2, NIBAN1, NIBAN2, NID1, NID2, NIF3L1, NIPSNAP3A, NIT2, NKTR, NKX2-2, NLRP1, NME2, NME3, NMRAL1, NMT1, NOLC1, NONO, NOP14, NOP2, NOP56, NOTCH1, NOTCH2, NOTCH3, NPC2, NPEPPS, NPL, NPLOC4, NPM1, NPNT, NQO1, NQO2, NRAS, NRBP1, NRCAM, NRP1, NRP2, NSDHL, NSFL1C, NSUN2, NTAN1, NUBP1, NUCB1, NUDC, NUDCD2, NUDCD3, NUDT1, NUDT12, NUDT14, NUDT15, NUDT16, NUDT21, NUDT5, NUDT9, NUMA1, NUP214, NUP43, NUP50, NUP62, NUP88, NUP98, NUTF2, NXN, NXT2, OAF, OARD1, OAT, OCIAD2, OCLN, ODF2, OGA, OGDH, OGFR, OGN, OGT, OIT3, OLA1, OLFML1, OLFML3, OMD, OPA1, ORM1, OSBP, OSBPL8, OSGEP, OSMR, OTUD6B, OXCT1, OXSR1, P4HB, PA2G4, PAAF1, PABPC1, PABPC4, PABPN1, PACS1, PACSIN2, PAF1, PAFAH1B1, PAICS, PAIP1, PAK2, PALLD, PALM, PALM2AKAP2, PANK4, PAPSS1, PARK7, PARP1, PARVA, PARVB, PAWR, PBDC1, PC, PCBD1, PCBP1, PCBP2, PCCA, PCCB, PCDH1, PCDH12, PCDH18, PCDHGC3, PCID2, PCK2, PCMT1, PCNA, PCOLCE, PCP4L1, PCYOX1, PCYT1A, PDAP1, PDCD10, PDCD4, PDCD6, PDCD7, PDE2A, PDE5A, PDGFRB, PDHA1, PDHB, PDIA3, PDIA6, PDLIM1, PDLIM3, PDLIM5, PDS5A, PDS5B, PDXK, PDXP, PDZD11, PDZK1, PEA15, PEBP1, PEBP4, PEF1, PELP1, PENK, PEPD, PEX14, PFAS, PFDN1, PFDN2, PFDN4, PFDN5, PFDN6, PFKL, PFKM, PFKP, PFN1, PFN2, PGAM1, PGAM2, PGD, PGGT1B, PGK1, PGLYRP1, PGLYRP2, PGM1, PGM2, PGM2L1, PGM3, PGM5, PGP, PGR, PGRMC1, PGRMC2, PHB1, PHB2, PHF2, PHGDH, PHYHD1, PI16, PIN4, PINLYP, PITPNA, PITPNB, PITRM1, PKD2L2, PKM, PKP1, PLA2G7, PLBD1, PLBD2, PLCD1, PLEC, PLEK, PLEKHA4, PLEKHA5, PLG, PLIN3, PLS1, PLS3, PLTP, PLVAP, PLXDC2, PLXNB2, PML, PMPCA, PNN, PNP, PNPO, POLR2A, POLR2E, POLR2G, POLR2H, PON1, POR, POSTN, PPA1, PPA2, PPARD, PPCS, PPFIA1, PPIA, PPIB, PPID, PPIL1, PPIL3, PPIL4, PPM1A, PPM1B, PPM1G, PPM1H, PPME1, PPP1CA, PPP1CB, PPP1CC, PPP1R12A, PPP1R14A, PPP1R18, PPP1R1B, PPP1R7, PPP1R8, PPP1R9B, PPP2CA, PPP2CB, PPP2R1A, PPP2R2A, PPP2R5E, PPP4C, PPP4R3B, PPP5C, PPWD1, PRDX1, PRDX2, PRDX3, PRDX4, PRDX5, PRDX6, PREB, PREP, PRG4, PRKACA, PRKACB, PRKAR1A, PRKAR2A, PRKAR2B, PRKCSH, PRKG1, PRMT1, PRMT5, PROC, PROCR, PROS1, PRP4K, PRPF3, PRPF38A, PRPF4, PRPF40A, PRPF8, PRPS1, PRPS1L1, PRPS2, PRPSAP1, PRRC1, PRSS8, PRXL2A, PSAP, PSAT1, PSIP1, PSMA1, PSMA2, PSMA3, PSMA4, PSMA5, PSMA6, PSMA7, PSMB1, PSMB2, PSMB3, PSMB4, PSMB5, PSMB6, PSMB7, PSMB8, PSMC2, PSMC5, PSMC6, PSMD10, PSMD11, PSMD12, PSMD13, PSMD14, PSMD2, PSMD3, PSMD5, PSMD6, PSMD8, PSME1, PSPC1, PSPH, PTBP1, PTER, PTGDS, PTGES3, PTGFRN, PTGR1, PTGS2, PTK2, PTK7, PTMA, PTMS, PTP4A2, PTPA, PTPN1, PTPN11, PTPN2, PTPN23, PTPRF, PTPRK, PTPRS, PTPRU, PTRHD1, PTX3, PUF60, PURA, PURB, PUS3, PXDN, PYCARD, PYCR3, PYGB, PYGL, PYGM, PYM1, QDPR, QKI, QNG1, QPCT, QPRT, RAB10, RAB11B, RAB14, RAB18, RAB1A, RAB1B, RAB22A, RAB23, RAB25, RAB2A, RAB34, RAB5A, RAB5B, RAB6A, RAB7A, RAB8A, RABEP1, RABEP2, RABEPK, RABGAP1, RABGGTB, RACK1, RAD21, RAD23B, RAD50, RAD54L, RAE1, RAI14, RALA, RALB, RALY, RAN, RANBP2, RANBP3, RANGAP1, RAP1A, RAP1B, RAP1GDS1, RAP2C, RARS1, RBBP4, RBBP5, RBBP7, RBM10, RBM12, RBM14, RBM15, RBM17, RBM22, RBM3, RBM39, RBM4, RBM44, RBM47, RBM8A, RBP4, RBPMS, RBX1, RCC1, RCC2, RCN1, RCN3, RDH13, RDX, RECK, RELA, RELN, REPS1, RET, REV3L, REXO2, RFTN1, RFX5, RGN, RGS10, RHOA, RHOG, RIDA, RIMOC1, RNASE4, RNASET2, RNF114, RNF17, RNF213, RNF7, RNH1, RNMT, RNPEP, RNPS1, RO60, ROBO1, ROBO4, ROCK2, RP2, RPA2, RPE, RPL10A, RPL13A, RPL14, RPL15, RPL17, RPL18A, RPL19, RPL21, RPL29, RPL30, RPL32, RPL34, RPL36, RPL37A, RPL38, RPL6, RPL7A, RPL8, RPL9, RPLP0, RPLP2, RPN1, RPRD1B, RPS10, RPS11, RPS15, RPS15A, RPS16, RPS17, RPS18, RPS2, RPS21, RPS24, RPS26, RPS27A, RPS27L, RPS28, RPS3A, RPS4X, RPS6, RPS9, RPSA, RRAS, RRBP1, RRM1, RRP12, RRP9, RSF1, RSL1D1, RSRC2, RSU1, RTCB, RTF1, RTN4, RTRAF, RUVBL2, RWDD1, RWDD4, S100A11, S100A12, S100A13, S100A14, S100A4, S100A8, S100B, S100G, SAA4, SACM1L, SACS, SAFB, SAFB2, SAP18, SAPCD2, SAR1A, SARNP, SARS1, SART1, SBDS, SBSN, SCARA5, SCARB2, SCFD1, SCIN, SCLY, SCN2A, SCN4A, SCO1, SCP2, SCRIB, SCRN1, SCRN3, SCUBE2, SCUBE3, SDC2, SDC4, SDCBP, SDE2, SDHA, SDHB, SEC13, SEC16A, SEC22B, SEC23A, SEC23B, SEC23IP, SEC24C, SEC24D, SEC31A, SEC62, SEL1L, SELENBP1, SELENOP, SEMA3C, SEMA4B, SEMA4D, SEMA5A, SEMA7A, SEPTIN11, SEPTIN2, SEPTIN5, SEPTIN6, SEPTIN7, SEPTIN9, SERPINA1, SERPINA10, SERPINA11, SERPINA5, SERPINA6, SERPINA7, SERPINB1, SERPINB12, SERPINB5, SERPIND1, SERPINF1, SERPINF2, SERPING1, SERPINH1, SESN3, SETD7, SF1, SF3A1, SF3A2, SF3A3, SF3B1, SF3B2, SF3B3, SF3B5, SFN, SFPQ, SFTPB, SGTA, SH3BGRL2, SH3BGRL3, SH3D19, SH3GLB1, SH3GLB2, SH3PXD2B, SHBG, SHFL, SHMT2, SHTN1, SIN3A, SIPA1, SIRT2, SIRT3, SKIC2, SKIC3, SKIC8, SKP1, SLC11A2, SLC25A1, SLC25A24, SLC25A4, SLC3A2, SLC44A2, SLC9A1, SLMAP, SLTM, SMAP1, SMARCA1, SMARCA4, SMARCA5, SMARCB1, SMARCC1, SMARCD2, SMARCE1, SMC1A, SMC3, SMPD1, SMPDL3A, SMPDL3B, SMS, SMTN, SMU1, SMUG1, SNAP23, SND1, SNRNP200, SNRNP40, SNRPA, SNRPA1, SNRPB, SNRPB2, SNRPC, SNRPD1, SNRPD2, SNTB2, SNU13, SNW1, SNX1, SNX2, SNX3, SNX5, SNX6, SNX9, SOD1, SOD3, SORBS1, SORBS3, SORD, SP3, SPAG9, SPARC, SPARCL1, SPC24, SPCS2, SPINK5, SPINT1, SPINT2, SPO11, SPON1, SPP1, SPP2, SPR, SPTAN1, SPTBN2, SQOR, SQSTM1, SRA1, SRC, SRGN, SRI, SRP19, SRP54, SRP72, SRP9, SRPK2, SRPRB, SRRM1, SRRM2, SRRT, SRSF1, SRSF11, SRSF2, SRSF3, SRSF4, SRSF5, SRSF6, SRSF9, SSB, SSR3, SSRP1, ST13, ST14, STAB1, STAG1, STAM, STAMBP, STARD10, STAT1, STAT3, STAU1, STC1, STIM1, STIP1, STMN1, STOM, STOML2, STRAP, STRN, STRN3, STUB1, STX12, STX18, STX4, STX6, STX7, STXBP1, STXBP2, SUB1, SUCLA2, SUCLG1, SULT1A1, SULT1E1, SUMO1, SUMO3, SUN2, SUOX, SUPT6H, SUSD1, SVIL, SWAP70, SYCE2, SYCP3, SYNC, SYNE2, SYNJ2BP, SYNM, SYNPO2, SYPL1, SZRD1, TACC1, TACSTD2, TAF15, TAGLN, TAGLN2, TALDO1, TARDBP, TARS1, TARS3, TATDN1, TAX1BP3, TBC1D20, TBC1D4, TBCA, TBCB, TBCD, TBL2, TCEA1, TCERG1, TCOF1, TCP1, TCP11L2, TDRD9, TECR, TERF2, TES, TEX264, TF, TFG, TFRC, TG, TGFBI, TGFBR3, TGM2, THBS1, THBS2, THBS4, THNSL1, THRAP3, THUMPD1, THY1, TIAL1, TIE1, TIMCC, TIMM10, TIMM9, TIMP1, TIMP2, TIPRL, TJP1, TJP2, TKT, TLN1, TLN2, TM9SF2, TMA7, TMCC2, TMED2, TMEM123, TMEM132C, TMEM87A, TMOD1, TMOD3, TMSB10, TMSB4X, TMX1, TMX3, TNC, TNFAIP8, TNPO1, TNPO3, TNS1, TNS2, TNXB, TOLLIP, TOM1, TOMM40, TOMM70, TOP1, TOPAZ1, TOR1AIP1, TP53BP1, TP53RK, TPD52, TPD52L1, TPD52L2, TPI1, TPM1, TPM2, TPM4, TPMT, TPP1, TPRKB, TPT1, TRA2A, TRA2B, TRAPPC3, TRAPPC8, TREML1, TRIM2, TRIM25, TRIM28, TRIM33, TRIM35, TRIOBP, TRIP10, TRIP11, TRIP12, TSC22D1, TSG101, TSLIG3B, TSNAX, TSSK4, TST, TSTD1, TTC1, TTC38, TTLL12, TUBA4A, TUBB, TUBB1, TUBB4B, TUBB6, TUFM, TWF1, TWF2, TWSG1, TXN, TXNDC12, TXNDC5, TXNL1, TXNRD1, U2AF1, U2AF2, U2SURP, UAP1, UBA1, UBA2, UBA3, UBA5, UBA52, UBA6, UBAC2, UBAP2L, UBE2D2, UBE2F, UBE2G1, UBE2H, UBE2K, UBE2L3, UBE2M, UBE2N, UBE2O, UBE2R2, UBE2V1, UBE2V2, UBE2Z, UBFD1, UBL5, UBL7, UBLCP1, UBR1, UBR4, UBTF, UBXN11, UBXN4, UBXN6, UBXN7, UCHL1, UCHL3, UCHL5, UFD1, UFL1, UGDH, UGP2, UGT1A1, UMPS, UPF1, UPP1, UQCRB, UQCRC1, UROD, USO1, USP14, USP15, USP35, USP39, USP5, USP7, USP8, USP9X, UTRN, VAMP3, VAMP8, VAPA, VAPB, VARS1, VASN, VASP, VBP1, VCAM1, VCAN, VCL, VCP, VDAC2, VIM, VKORC1, VNN1, VPS11, VPS25, VPS35, VPS4B, VTA1, VTI1B, VTN, VWF, WARS1, WASF2, WASHC2A, WASL, WBP2, WDFY1, WDR1, WDR18, WDR5, WDR77, WDR82, WFDC2, WFS1, WTAP, WWP1, XDH, XPNPEP1, XPO1, XPO7, XRCC1, XRCC4, XRCC5, XRCC6, XRN2, YAP1, YBX3, YIPF3, YKT6, YLPM1, YME1L1, YTHDC1, YTHDF3, YWHAB, YWHAE, YWHAG, YWHAZ, YY1, ZC3H13, ZC3H15, ZC3H4, ZFP91, ZFPL1, ZFR, ZNF207, ZNF326, ZNF428, ZNF706, ZPR1, ZRANB2, ZYX, ZZEF1
